Source: Rummagene, which extracts columns of genes from supplementary tables. Genes are given as human symbols even where the study used another organism, and not in the table's order.

Genes (38): LRRC55 MPEG1 OR10AG1 OR4A16 OR5AP2 OR5AR1 OR5AS1 OR5D14 OR5D16 OR5D18 OR5F1 OR5I1 OR5J2 OR5L2 OR5M1 OR5M10 OR5M11 OR5M3 OR5M8 OR5M9 OR5T1 OR5T2 OR5T3 OR5W2 OR8H1 OR8H2 OR8H3 OR8I2 OR8J1 OR8J3 OR8K1 OR8K5 OR8U1 OR9G1 OR9G4 PRG2 SLC43A3 TRIM51
Column: media-2.xlsx-eTable6-ensg

Genes (41): LRRC55 MPEG1 OR10AG1 OR4A16 OR5AP2 OR5AR1 OR5AS1 OR5D14 OR5D16 OR5D18 OR5F1 OR5I1 OR5J2 OR5L1 OR5L2 OR5M1 OR5M10 OR5M11 OR5M3 OR5M8 OR5M9 OR5T1 OR5T2 OR5T3 OR5W2 OR8H1 OR8H2 OR8H3 OR8I2 OR8J1 OR8J3 OR8K1 OR8K3 OR8K5 OR8U1 OR8U3 OR9G1 OR9G4 PRG2 SLC43A3 TRIM51
Column: media-2.xlsx-eTable6-symbol; media-2.xlsx-eTable6-HUGO

Genes (20): APLNR FAM111B GLYAT LRRC55 MPEG1 OR10AG1 OR4A16 OR5AK2 OR5AP2 OR5M1 OR5M10 OR5M11 OR5M8 OR8H3 OR8J3 OR8K5 OR9G1 OR9G4 TRIM48 TRIM51
Column: media-2.xlsx-eTable7-genes

Paper: PMC11326328
